Paper: PMC11116412
Source: Rummagene, which extracts columns of genes from supplementary tables. Genes are given as human symbols even where the study used another organism, and not in the table's order.

Column: 41467_2024_48852_MOESM4_ESM.xlsx-proteinGroups_RC_FDR-Gene_names
Genes (242): HNRNPU, RTRAF, COL5A1, SNRPD3, AKAP8L, ZC3H13, HNRNPUL1, ACTG1, SLC39A10, ACTR3, LAMA4, CLTA, SURF4, MOV10, RPS9, MYL6, JUP, H1-0, CGN, RPS23, KPRP, YBX3, CPSF6, NUDT21, MYO1D, TAX1BP1, PPIA, SPTBN1, MAP4, HNRNPD, LASP1, SNU13, HSPB1, NES, CGNL1, SPTAN1, RBM3, COL1A2, RPS8, RPL12, KTN1, FBLN2, RPL19, DBN1, PLEC, PCM1, SFPQ, RPL15, WTAP, NONO, CCN2, TMEM263, RBMX, SNRPD1, CBS, MMRN2, NUFIP2, RPL18A, RPL8, CLTC, EPRS1, CAPZB, RPL21, JCAD, TINAGL1, ACTN1, HNRNPA2B1, CKAP4, COL4A1, DDX1, PDE4D, NID2, GJA1, SERBP1, LIMA1, CAPZA2, TMSB4X, CGGBP1, LAMC1, INF2, RPL17, CBX3, TMX3, RPL35, RPL11, MYH9, TBC1D4, EEF1D, RPL13, DSP, COL1A1, PDE4C, SBSN, HNRNPH1, ARPC1B, FAU, LRRFIP2, HMGN1, PEX5, EMILIN1, HSPA9, BANF1, NPM1, RPS6, DSTN, RPL32, FLNB, RPL3, TJP2, DST, ADSL, RPLP1, DENND1A, ZYX, HNRNPF, SAFB, RPL6, SRSF6, H1-2, PALM2AKAP2, RPS7, TJP1, TPM1, RABEP1, RPL14, ATP5F1A, PGAM5, CAPZA1, PRKAR2A, NEXN, CORO1C, MYH11, RPS28, RPL23A, SERPINH1, DDB1, CALD1, RPL7A, TPM4, CTTN, HNRNPDL, DDX17, LUZP1, RPL4, FN1, RPL10A, FLNA, TUFM, RBM14, HSPG2, PDLIM1, S100A9, PRDX2, DSG1, MACROH2A1, TXN, NUP205, IFT20, RPS3, AHNAK, NUCLEOLIN, TACC2, EFHD2, ADGRA3, VIRMA, DCD, YBX1, CCT4, FABP5, RPL7, CCDC6, SRSF7, SNRPD2, ANKRD50, CCDC47, TPM3, S100A4, COL18A1, EWSR1, PCMT1, COL5A2, RPLP2, SPAG9, RPL24, PSPC1, TACC3, DDX31, YWHAZ, CHMP4B, TAF15, ARPC3, LAMB1, BTF3, PDLIM5, HSPD1, RIPK2, CHMP5, UTP14A, HNRNPA0, TFG, CBLL1, HNRNPA1, KIF20B, HMGA1, MYH14, CBX5, MFAP1, DPYSL3, ARPC1A, MYBBP1A, HNRNPAB, MAP7D2, ELOB, RARS1, CFL1, KARS1, SSBP1, LAMA5, RPL34, SF3B2, ARPC5L, FUS, SYNE2, TGM2, SLC25A6, DSC1, MYH10, HNRNPA3, DDX21, ALB, VIM, TRA2B, RPL18, RRAS2, RELCH, RPS20, ILF2, LOXL2, ALYREF, ACTN4, TRIM21, GRN

Column: 41467_2024_48852_MOESM4_ESM.xlsx-proteinGroups_RC_FDR-T_Gene_names
Genes (285): HNRNPH1, FLNB, MMRN2, CAPZA2, TUFM, MYL12A, DSTN, RPL13, CAPZB, DNAH8, MACROH2A1, TJP1, IFT20, HSPD1, RPS7, TMOD3, NID2, LAMB1, DPYSL3, PRDX1, SLC39A10, RPLP2, JUP, HNRNPF, FN1, MAP7D2, MFAP1, RPS27L, SNRPD3, MYH10, S100A9, RPS9, TUBB, SYNE2, RPL24, SNRPG, NONO, RPL6, AHNAK, CBX5, LAMA4, SNRPD1, ZC3H13, RIPK2, HSPA5, UTP14A, SNRPD2, TRA2B, CDH13, TACC3, EIF6, YBX1, RTCB, RRAS2, ZYX, RPS20, CPSF6, PEX5, TPM1, COL5A2, MYBBP1A, TMEM263, NPM1, PDE4D, TMSB4X, HMGA1, LUZP1, LOXL2, CGNL1, ALB, SNRPN, DSG1, PPP6R3, CBX3, PSPC1, TPM4, NUP205, RPL27A, COL4A1, DENND1A, FLNA, RPL11, RPL17, HSPB1, NES, JCAD, ELOC, ACTN4, RPL7, EMILIN1, COL1A2, ACTN1, CKAP4, KPRP, HSPG2, ANKRD50, CGGBP1, KARS1, AIMP2, LASP1, RPL18, CBS, TACC2, RBMX, LRRFIP2, RPL21, MAP4, LAMC1, EWSR1, MYH11, RPL8, RPL10A, ANXA2, SPTBN1, SF3B2, SLC25A6, HNRNPA0, SBSN, DDX3X, CALD1, DDX1, PGAM5, RTRAF, TGM2, RPS28, CCT4, CHMP5, GAPDH, S100A7A, PCM1, CAPZA1, RPS3, TAX1BP1, AP2M1, RPL15, NME2, TBC1D4, RBM14, RPS6, LMNA, BANF1, CBLL1, RPL14, BTF3, RPS23, NUFIP2, SRSF7, SURF4, HNRNPA3, ATP5F1A, ACTG1, CORO1C, MYL1, SERBP1, TJP2, SRSF12, RPL23A, HSPA1B, ELOB, RELCH, MYH14, KHDRBS1, CFL1, GJA1, PRKAR2A, RPL19, PCMT1, HNRNPC, S100A4, SERPINH1, VIRMA, H1-2, CHMP4B, H1-5, RPL18A, RARS1, CCDC6, CTTN, HNRNPA2B1, TAF15, WTAP, TFG, TRIM21, RPLP1, MYL6, RPL3, PDLIM5, NEXN, H2AC14, RPL36AL, YWHAZ, LAMA5, TPI1, PPIA, RPL32, NUCLEOLIN, CLTC, RPS14, RPS8, SPTAN1, HNRNPUL1, FUS, VIM, HNRNPA1, INF2, RPS27A, EFHD2, CCN2, PLEC, ARPC1B, TINAGL1, PRDX2, LIMA1, HNRNPU, DDB1, HNRNPDL, SSBP1, DSC1, AIMP1, RSL1D1, GRN, FBLN2, H2BC5, COL18A1, SFPQ, ARPC5L, TXN, COL1A1, RPL7A, CCDC47, MOV10, ACTR3, SPAG9, HNRNPAB, RPL34, HMGN2, HSPA9, DST, DCD, TUBA1C, RPL4, DDX21, PCBP1, ADSL, PDX1, RBM3, KIF20B, PDLIM1, DDX17, SRSF6, HNRNPD, DSP, CGN, ADGRA3, COL5A1, TMX3, HSPA8, RABEP1, H1-0, NUDT21, PDE4C, ILF2, ALYREF, EEF1D, MYH9, FAU, ARPC3, AKAP8L, DLAT, RPL12, KTN1, ARPC1A, SAFB, DBN1, YBX3, SNU13, MYO1D, CLTA, DDX31, FABP5, EPRS1, HMGN1, PALM2AKAP2, RPL35, TPM3

Column: 41467_2024_48852_MOESM4_ESM.xlsx-List_of_ZO-1_interactors-ZO-1_interactors; 41467_2024_48852_MOESM5_ESM.xlsx-Comparative_list_of_interactors-Table_S2_List_of_ZO-1_or_b-catenin_interactors_Overlapping_proteins_were_highlighted_in_Red
Genes (124): VIRMA, TJP1, CGGBP1, RARS1, SLC39A10, TUBB, TUFM, RPL13, MYL6, RPL11, HNRNPA3, PPP6R3, RPS8, AIMP1, LUZP1, CCDC6, PALM2AKAP2, ANKRD50, RPL7A, PDE4D, PEX5, SPAG9, ELOB, NUFIP2, CGNL1, AKAP8L, FBLN2, PPIA, HMGN1, SBSN, TMEM263, RPL34, TPM3, PGAM5, CCDC47, RBM3, MOV10, CHMP4B, GJA1, H1-2, TPI1, DNAH8, BTF3, YWHAZ, HSPA8, DENND1A, TXN, TRA2B, RPS6, CGN, TPM1, PCMT1, CCT4, RPS27L, YBX1, SNRPD3, CALD1, CHMP5, JCAD, SNRPD1, AIMP2, DBN1, ZC3H13, HNRNPD, MAP4, LMNA, DDB1, PDE4C, HNRNPUL1, DSP, HNRNPF, JUP, HSPA1B, TPM4, HNRNPAB, NUDT21, TMX3, SRSF12, FUS, RBM14, RBMX, WTAP, TJP2, DDX31, RPL24, PCM1, RPS20, PDLIM5, SF3B2, MYL1, KPRP, H1-5, SRSF6, RPS9, SLC25A6, MYH11, TBC1D4, RSL1D1, CBLL1, ATP5F1A, TRIM21, RELCH, GAPDH, RPL18A, ILF2, TACC2, MFAP1, RPL23A, RIPK2, ADSL, CPSF6, ALYREF, CBS, RPS27A, TACC3, DLAT, YBX3, IFT20, NUP205, TAX1BP1, INF2, CFL1, PDX1, SNRPN

Column: 41467_2024_48852_MOESM4_ESM.xlsx-List_of_ZO-1_interactors-VEGF_regulated_interactors
Genes (57): ANKRD50, HNRNPUL1, NUFIP2, DNAH8, PDLIM5, PCM1, CPSF6, TPI1, TPM1, BTF3, SRSF6, TPM4, RPS27A, TXN, LMNA, PPIA, MYH11, PDX1, MAP4, CHMP5, JUP, RPL7A, CGN, TMEM263, YBX1, RARS1, SNRPD1, CALD1, MYL1, AIMP1, KPRP, MYL6, H1-2, TPM3, DSP, RPS8, HMGN1, H1-5, DBN1, YWHAZ, ALYREF, DENND1A, RPL34, PPP6R3, RPL18A, RPS6, SF3B2, CCT4, ELOB, FUS, RBM3, CHMP4B, IFT20, GAPDH, PALM2AKAP2, TACC2, RBMX

Column: 41467_2024_48852_MOESM5_ESM.xlsx-Comparative_list_of_interactors-Unnamed_1
Genes (57): TPM4, DPYSL3, PPIA, MYL12A, ACTC1, ARPC3, LAMC1, SPTAN1, TAGLN2, CDH11, PHB2, FUS, RPL31, H2AC14, MDH2, RPL11, VCL, FN1, JUP, DBN1, LASP1, CAVIN1, NEXN, TGM2, MYL1, EEF2, MSN, TMSB4X, GNAI2, MYL6, ACTB, VCP, H3C15, CDH2, TMEM263, ATP5F1B, LRRFIP2, PDIA3, TPM3, TMOD3, TPM1, FAU, LDHB, VIM, HNRNPK, RPS27A, CDH5, APC, CTNNA1, TPM2, CAPZA2, ANXA1, H4C1, ALDOA, SPTBN1, ACTN4, CTNNB1

Column: 41467_2024_48852_MOESM5_ESM.xlsx-Comparative_list_of_RBPs-Table_S2_List_of_ZO-1_or_b-catenin_interactors_Overlapping_proteins_were_highlighted_in_Red
Genes (55): SNRPN, RPL24, H1-5, RSL1D1, HNRNPAB, CCT4, SRSF6, RPL11, DSP, RARS1, HNRNPF, HNRNPD, HNRNPUL1, RPS27L, DDX31, RPS27A, H1-2, MOV10, SNRPD3, RPS6, NUFIP2, TUFM, ATP5F1A, YWHAZ, VIRMA, PPIA, RPL13, BTF3, AIMP1, SF3B2, TRA2B, CCDC47, NUDT21, YBX3, FUS, HSPA8, RBM14, HSPB1, RPL18A, TXN, RPL23A, RPL7A, ILF2, SRSF12, SNRPD1, CPSF6, TRIM21, ZC3H13, AKAP8L, RBM3, ALYREF, YBX1, MAP4, MFAP1, RPL34

Column: 41467_2024_48852_MOESM5_ESM.xlsx-Comparative_list_of_RBPs-Unnamed_1
Genes (11): RPS27A, HNRNPK, EEF2, MDH2, MSN, FAU, RPL31, ALDOA, RPL11, PPIA, PDIA3

Column: 41467_2024_48852_MOESM6_ESM.xlsx-Agarose_beads_Crapome_Database-Gene_CRAPome
Genes (926): HMGN1, H4C3, NAP1L1, EIF4A2, RPS29, RDX, EEF1D, CFL1, KRT79, RAN, SNRPN, MDH2, RPL6, HNRNPF, KRT38, HIBADH, JSRP1, PLAT, CAMSAP3, TPM3, SLC25A28, H4C13, RPL10, PTS, ARF1, H1-6, ENPP2, HNRNPA1L2, TCP1, AGL, CALML5, RPLP2, SRSF7, KRT16, PRDX3, SPIN2B, SNRPB, ARFGEF2, LARP1B, KRT19, UBC, DHX9, H3-4, CAPRIN2, LDHB, NACA, RPL24, PCBP3, TCOF1, YWHAB, NME1, PTGS2, SAE1, UCHL1, ILF3, SPRR2A, ARID1B, OBI1, FXR1, CDCP2, ZDBF2, EIF2B5, FECH, H2AC11, KRT6C, ANXA7, KRT37, H3C13, HSPA1A, CHERP, DSP, ATIC, KRT33B, H4C14, TAF4, SLAIN2, ARL3, KRT8, MOB2, WARS1, FXR2, GDI2, LRRC47, DOCK4, CHTOP, PKM, TUBB, AGO4, CRYBG2, PIK3C2G, MYO5A, PDZRN4, CPSF6, ARF5, MCM4, RPS27A, NME1-NME2, MYH9, MATR3, SPIN1, GSPT1, KRT20, DHX15, KCNN2, PROSER1, PHB2, NASP, GFAP, SLC25A5, PPM1B, STK3, PSMA4, DDX17, SOD1, PLS3, H1-2, RPL39, PIP5K1C, RPL13, OLA1, H2AX, H2BC9, PDCD6, H4C6, RPSA, TMPO, BAG3, LMNA, EEF1B2, RPL5, RPL11, BRIX1, EZR, SPIN2A, ITPR3, USP9X, NME4, IARS1, KCTD2, AMD1, PABPC3, GDI1, STK38L, ENO1, PRR30, SRSF1, KRT27, CCT2, ATP5PB, RAB43, TRAP1, EIF5A, RGPD5, STATH, TUBG1, DDX5, SRRM1, USP14, RPL4, PTGS1, TKT, HNRNPH1, PDLIM5, LRPPRC, PPP6R3, HSD17B10, H2AZ2, RPL3, LTF, ALMS1, RPS23, CAND2, BYSL, PHRF1, BCKDHB, SNRPD2, PRDX1, KDM5C, FARP1, RPS16, SAR1A, RELB, RPS6, NOP53, EEF1A1, ERVK3-1, EIF4A3, HNRNPCL3, RIPK1, KRT7, DDX39A, PSIP1, PTGES3, PRPS1L1, CCT3, RPS10, DDX1, RPL19, AP3B2, RPS15, H4C11, THRAP3, TMF1, TUBB2B, ACAD8, PRDX2, PDIA6, RBM28, HNRNPD, RPL21, H3-3A, DDX39B, RPL37A, RPS7, RUVBL1, SYNCRIP, CDSN, RPL17, MAP1B, SERPINH1, PPIAL4A, NUCLEOLIN, TET2, PRSS1, BMPR1A, SERPINB4, RPL23A, LTBP1, TUBA4A, RPL35, NUP93, UBA1, RPL9, CALM2, H4C9, RPS18, H2AC15, PRMT5, NPM1, LUC7L2, RNPS1, SLC25A3, GLYR1, SF3B5, EIF4A1, SERPINB13, H4C2, UPP1, ITGB1, KCTD17, ILF2, KRT74, INO80C, H2AC18, XPO1, CLASP2, MIER1, RCC2, H2BC12, RPL15, RPS3, BCLAF1, HSPA8, UBAP2L, ACTR1A, KPNA2, GOT2, H3C8, HNRNPM, TNPO2, H3C2, FZD2, H2AC25, ATP12A, CCNA1, XRN2, CLNS1A, AGO1, MYO5C, PRKD3, ACTBL2, GNL3, RPLP0, PPIB, CASP14, HACD3, PRDX4, RPL13A, CIRBP, TUBB3, HNRNPR, RIOK1, PPP2CB, PPA1, H2BC1, SF3B1, SRSF6, RTCB, SF3B3, SAR1B, SPRR2E, STK38, SF3B2, CCT8, OGT, ROCK1, MYBBP1A, CDC25C, SYNE2, TNPO1, H2AC16, PFN1, LSM14A, ANKRD28, KNTC1, LCN1, HNRNPC, KIF11, H2AJ, EEF1E1, HSP90AA1, H4C1, HSPA1B, HP, H2BC14, PRPS2, RPS27, SRRT, HNRNPH2, SPRR2G, ACTC1, PLPPR2, TRIM21, KRT2, KRT35, FLG2, RPL26L1, BLM, HNRNPA0, DDX3Y, HMCN2, YWHAG, GFI1B, TFPI2, PEBP1, STRAP, RPA1, APRT, DPY19L1, FZD7, ZNF616, AKAP17A, NAP1L4, ANXA2, BMS1, HSPE1-MOB4, CAD, CTSD, PSMG3, CPVL, TNRC6B, H2AC6, LRRC37A3, TPM1, YARS1, CALM1, KRT78, UPP2, TGM3, H2BC18, QPCT, RPL30, PNPO, LARP1, PGAM2, YWHAE, H3C3, MARCKS, CDK1, EBNA1BP2, RPS19, HSD3B2, STK4, H2AC13, H4C4, CCDC9, RPS17, SNU13, TUBAL3, MAP1A, TMEM109, NOC3L, RPS8, ALG13, DIMT1, NOP56, SNRNP200, RPS4X, SYT3, PFKP, AKR7A2, ACTG1, KRT3, FLII, MAPK1IP1L, CANX, FABP5, TPM4, HNRNPK, JAK1, SCAF1, CMBL, RGPD1, HNRNPCL4, TMEM33, LDHA, CALM3, PWP1, HNRNPAB, H4C8, NOC4L, GSTP1, RANBP9, DBT, SUB1, RPS11, BOLA2B, RAB11A, TPO, TPI1, BLVRB, ELAVL1, RARS1, RBM5, RPP40, SLC25A6, DCUN1D2, EIF3B, RBBP6, NQO2, HSP90AB1, CSTA, TUBB1, PSMC2, PHGDH, YWHAZ, CCT4, SLTM, PCNA, SLC1A5, LBR, PABPN1, DDX21, RBBP4, ESR2, MTCH2, PRPF19, PRKDC, FERMT2, PAFAH1B3, H4C12, H3C7, RPL14, RPL23, H2AC8, KRT10, H1-5, PFKM, PYCR3, EIF3L, RSL1D1, NOB1, EIF5AL1, NONO, YBX1, MAEA, ARF3, PEDS1-UBE2V1, FKBP4, H3C1, STRBP, HNRNPCL2, HPRT1, TXN, ALB, HMGB1, SET, H3C10, ACTB, HSPA6, RPL7, LRRC53, KRT6B, MTHFD1, RPL32, CCT7, PAICS, PDIA3, KRT25, RBBP7, TARDBP, RPL18, EIF4B, KHDRBS1, STIP1, NUMA1, COMT, ZNF583, TUBA3C, CLTC, ELL2, H1-1, H2AC19, FMC1, RPS14, KRT5, RPL10A, RPL28, ATP1A1, H1-3, WWP2, ALDOA, POTEF, RGPD4, SRSF9, ZNF90, NEURL1, KRT73, MIF, HSPE1, RPL29, PTBP1, RGPD3, VDAC2, UBB, RBM6, KRT6A, BCAP31, S100A6, RPS9, PFKFB2, XPNPEP3, U2AF2, TMPRSS13, SLC25A31, PFKFB3, EEF1G, CSE1L, TXNDC12, PRPF31, CFL2, CNP, TRIM28, ERLIN2, SON, RGPD6, UBE2V1, H2BC21, KRT14, RBM10, SMARCA5, RGPD2, CLTCL1, SFPQ, PABPC1L, SERPINB12, HNRNPA1, POLRMT, SH3BP2, GLO1, CEP70, DSC1, RPL27A, FLNA, ENO3, POTEJ, RALGPS1, LUC7L3, MT-CO2, KRT28, CCDC150, DCD, PSMD13, EIF3C, PSMC5, CTBP1, LIMA1, H2BC3, RPL18A, EIF5A2, ACTA1, PGAM1, H2BC26, TREX1, SRRM2, PCBP1, H2AC12, PSPC1, NRBF2, SLC25A10, H1-0, COXFA4, JUP, FASN, RPL10L, H2AC7, STAT3, ZNF701, TUBB6, AHCY, POTEE, KRT18, EPRS1, MSN, COLEC12, MYO5B, TUBA3E, YBX2, PRMT1, OTUD4, PRPF8, TOMM22, NPAP1, CCT5, MRPL41, H3-7, ATP5F1B, H3C6, EEF1A2, SBSN, AIFM1, BLK, BOLA2, RPL26, RPS12, RPL36, H2AC1, DSG1, H2AC20, KPRP, VIM, PSMD4, ACTG2, PGK1, RPL7A, SUMO2, DDB1, SAFB, H2AC21, PPIG, IPO8, SLC25A13, SMCHD1, PKLR, ACTA2, ANKFY1, SEMA3B, RPS5, UBE2V2, CALML3, NIP7, FAM171A1, CALHM2, H2BC11, ODR4, MAT2A, YBX3, PCBP2, H2BC5, KRT13, RPL31, RANBP2, TTK, KRT31, LLPH, PSMD7, MGA, PPWD1, H4C16, PRPS1, H3C11, ATP5F1A, PRKAR1A, PIP5K1A, PABPC4, HSPA5, MYH11, PABPC1L2B, HSPA9, PRDX6, KCTD5, LAMP2, NME2, CUL4A, H3C14, PHF14, HSPH1, HNRNPU, OAT, TET3, SERBP1, MCM5, H3-3B, PSMD2, TTN, ANGPTL6, OASL, MRPS27, ELAVL3, GPI, FLG, YWHAQ, SNRPE, SPTBN1, SUN2, MCM3, SPRR2D, GCN1, HSP90B1, TUBA3D, MYO6, TOR1AIP1, HSPA1L, KRT26, KRT76, CLK3, FMR1, MCM7, TAB3, SFN, ASB1, MTAP, NEFH, VCP, P4HB, PTMA, KRT24, H2AC17, HMGB2, POLD1, EIF3F, CALR, SHMT2, TUFM, ELMO1, H2BC15, SCYL2, PABPC1, ERP29, EEF2, PRTN3, RIF1, TUBG2, SPRR2B, ARHGEF10, UBA52, KRT17, RPL8, GTF3C3, PLIN5, WDR77, RCN2, ERH, TUBA4B, RPS25, STMN1, MTHFS, DHX30, H1-4, ENO2, BMPR1B, KRT32, RPS2, TUBB4B, SNRPD1, FBL, GAS2L2, RPS20, TUBA1C, KRT9, IDH3B, XRCC5, KIAA1958, TUBB8, SPTAN1, SNRNP70, MTPN, TUBB4A, NUDT21, SCGB1A1, EIF3CL, WT1, KRT15, HRNR, PIP, ELMO2, H2BC17, KRT80, TUBA8, PCIF1, BHLHE22, GSR, EIF3D, CCDC88A, PPP4C, DDX3X, IRS4, TIMM50, POTEI, DNAJC10, H2BC12L, PPM1A, PPIA, S100A7, ZIM3, CYP2R1, GALNT15, BASP1, CLASP1, H4C15, CFAP54, HNRNPCL1, ZBTB24, KRT77, SLC9C2, CFAP57, TUBA1B, SART1, H3C15, KRT4, AGO3, HSD3B1, RPS3A, COPRS, KRT1, MYCBP, TRAF5, TAGLN2, H2AZ1, SLC25A4, H2BC13, RACK1, YWHAH, NOP2, HNRNPA2B1, C1QBP, CCDC88C, RANBP1, CSTB, SNRPD3, H2AC4, ACIN1, USO1, WIZ, PABPC1L2A, TUBB2A, H1-10, RBM14, KRT36, SERPINB3, XRCC6, RAB11B, CCAR2, NUP205, HNRNPH3, SKP1, CEP112, PCMT1, ZC3H3, CCDC137, RPLP1, RPL12, RPL35A, LYZ, AGO2, DYNC1H1, GART, LUC7L, DARS1, CKB, E2F7, HINT1, MCF2, H3C4, HNRNPL, VARS1, SPIN3, H3-5, OR1A2, MYH10, NDUFB9, LMNB1, H3C12, GAPDH, H4C5, PIP5K1B, CAND1, S100A9, HSPA2, RRP15, RPL27, MOB1A, HSPD1, RPL34, ZYX, H2AC14, KRT75, MAP4, RBM39, PPP1R3A, PARP12, SLC25A11, PFKL, SRSF3, TUBA1A, PPP6R1, TPM2, OTUD5, PPP2CA, CPNE6, RSRC2, LRIT2, RBM34, IVNS1ABP, RGPD8, PRR4

Column: 41467_2024_48852_MOESM6_ESM.xlsx-Yassine_et_al_List-List_of_interactors_found_in_Yassine_et_al
Genes (123): TMX3, DBN1, PEX5, ZC3H13, RPL34, DDB1, KPRP, CCN1, CGNL1, RPL18A, RPS6, SNRPD3, YBX1, DSP, NUDT21, H1-2, TJP2, DLAT, MYL6, HNRNPD, HNRNPF, TRA2B, RPS8, NUFIP2, JCAD, DNAH8, ALYREF, ATP5F1A, PCMT1, TPM3, TUFM, CBS, MYL1, GJA1, ANKRD50, HSPA1B, CPSF6, LMNA, TPM1, DDX31, RSL1D1, CGGBP1, HSPA8, RARS1, YBX3, VIRMA, TPI1, RPS27A, SLC39A10, TACC3, BTF3, CGN, RBM14, ADSL, CALD1, TJP1, NUP205, RBMX, RPL13, SNRPN, YWHAZ, CHMP4B, AIMP1, ILF2, PDE4C, SNRPD1, PALM2AKAP2, TMEM263, PDE4D, TAX1BP1, PGAM5, MYH11, RPS9, MAP4, TRIM21, TXN, LUZP1, TUBB, CCT4, SRSF12, PDLIM5, RPL23A, RPL11, AKAP8L, RBM3, SBSN, CHMP5, RIPK2, RPS27L, TPM4, GAPDH, SPAG9, CCDC6, RPL24, AIMP2, WTAP, CBLL1, PCM1, JUP, TBC1D4, HNRNPUL1, MOV10, FUS, DENND1A, RPL7A, SRSF6, SF3B2, PDX1, RPS20, HMGN1, MFAP1, FBLN2, IFT20, HNRNPAB, CFL1, CCDC47, H1-5, RELCH, HNRNPA3, SLC25A6, TACC2, PPIA, INF2
